Source: Rummagene, which extracts columns of genes from supplementary tables. Genes are given as human symbols even where the study used another organism, and not in the table's order.

Genes (7): IL11, ANGPTL4, TNFSF11, MMP2, CXCR4, GAPDH, CCN2
Column: oncotarget-06-14413.nxml--Unnamed_0
Caption: of complementary DNA was performed using DNA primers (primers sequences are available in Table **1**)  Primer sequence for quantitative RT-PCRANGPTL4CTGFCXCR4GAPDHIL-11MMP2RANKLSmad7TβRITβRII

Paper: PMC4546476
